Gene lists read by software from the paper's tables and supplementary files (Rummagene). Names were converted to human gene symbols, whatever the organism studied; row order is not kept.

Genes (8): ERBB2, PROM1, MMP2, ALDH1A1, CD24, CDH5, PECAM1, CD44
Column: cbm-16-2-299.nxml--Antibody
Caption: of Tianjin Medical University. The primary antibodies used in this study are listed in **Supplementary Table S1**  Information of primary antibodies used in this studyALDH1CD133CD44CD24HIF-1αMMP2VE-cadherinTwist1EndomucinERPRHER2CD31

Paper: PMC6713644
